Paper: PMC6284440
Source: Rummagene, which extracts columns of genes from supplementary tables. Genes are given as human symbols even where the study used another organism, and not in the table's order.

Column: EMMM-10-e9172-s004.docx-0-GENE
Caption: then performed exome sequencing to detect genetic alterations in other genes related to HRR (**Table EV2**)  Table EV2  Click here for additional data file
Genes (66): DDB2 RTEL1 POLD1 MSH2 PER1 LIG1 ERCC5 RNASEH2A ZW10 TP53 RAD50 ATM DNTTIP2 CLSPN BLM RECQL5 CHAF1A SMARCAL1 TOP1MT CUL4A SMC1B REV1 SHPRH FANCL DDX11 PTEN MSH6 RAD54L GTF2H3 RAD17 TP73 PMS2 ABRAXAS2 MPG DCLRE1A RIF1 MAD2L1 GTF2H1 GTF2H2 TREX2 UNG POLB TDG SMARCA4 POLA1 CCNE1 CLK2 NBN POLD2 RAD54B ATR FANCB XRCC5 POLH FANCI POLG LIG4 FANCD2 PARP4 GTF2H4 MSH3 ERCC2 PALB2 PARP2 TOP3B SLX4

Column: EMMM-10-e9172-s005.docx-0-GENE
Caption: (https://www.ncbi.nlm.nih.gov/clinvar/), and their variant allele frequencies (VAFs) were consistent with loss of heterozygosity (LOH; **Table EV3**)  Table EV3  Click here for additional data file
Genes (26): BRCA2 KDM6A NOTCH1 BRCA1 ARID1A TSC1 EP300 CDKN2A AKT1 NRAS ATM NF1 ATRX PALB2 STK11 KMT2C KDR HRAS CREBBP ROS1 CDH1 TP53 PIK3CA PTEN KIT RB1
